Paper: PMC11422396
Source: Rummagene, which extracts columns of genes from supplementary tables. Genes are given as human symbols even where the study used another organism, and not in the table's order.

Column: 12264_2024_1231_MOESM2_ESM.xlsx-Table_S2-SCA_subtypes
Genes (11): ATN1, ATXN1, ATXN10, ATXN3, ATXN7, CACNA1A, DAB1, NOP56, PPP2R2B, TBP, TWNK

Column: 12264_2024_1231_MOESM2_ESM.xlsx-Table_S2-Gene
Genes (11): ATN1, ATXN1, ATXN10, ATXN2, ATXN3, ATXN7, CACNA1A, DAB1, NOP56, PPP2R2B, TBP
